Paper: PMC7955121 (part 2 of 2)
Source: Rummagene, which extracts columns of genes from supplementary tables. Genes are given as human symbols even where the study used another organism, and not in the table's order.

Column: 41467_2021_21884_MOESM4_ESM.xlsx-24-Unnamed_1
Caption: Supplementary Data 1
Genes (235): A2M ACKR1 ACTA2 ACTG2 AGER APOBEC3A APOC1 APOD APOE AQP1 ASCL3 ASRGL1 ATP6V1G3 BCAM BMX BPIFB1 C1QB C1R C1S CA4 CADM3 CAPS CAV1 CCDC78 CCDC80 CCKAR CCL17 CCL18 CCL21 CCL5 CCN1 CCR7 CD14 CD19 CD1C CD1E CD2 CD24 CD300E CD3D CD3E CD4 CD68 CD7 CD79A CD8A CDH5 CEACAM5 CEACAM6 CFAP144 CFAP276 CFAP95 CFTR CIMAP3 CIMIP1 CLCNKB CLDN5 CLEC10A CLEC9A CLIC5 CNN1 COL1A1 COL1A2 COL3A1 COL6A2 COTL1 CPA3 CTSE CXCL10 CXCL6 CYP27A1 DAPL1 DCN DES DNAH12 DST DUSP2 DYNLRB2 ECRG4 ELN EMP1 EMP2 EPAS1 ERICH3 ETV5 FABP4 FBLN1 FCER1A FCER1G FCGR3A FCGR3B FCN1 FGFBP2 FLT1 FOXI1 FOXJ1 GJA5 GNG11 GNLY GPNMB GPR183 GZMA GZMB GZMH GZMK HBEGF HLA-DPA1 HLA-DQA1 HLA-DQB1 HOATZ HOPX HPGDS IDO1 IFI27 IFITM2 IGF1 IL32 IRF8 JCHAIN KCTD12 KIT KLRD1 KRT14 KRT15 KRT17 KRT19 KRT5 LAMP3 LDHB LEF1 LGR5 LGR6 LILRA4 LILRA5 LILRB4 LRRIQ1 LUM LYNX1 LYPD2 LYVE1 LYZ MARCO MCEMP1 MKI67 MMRN1 MRC1 MS4A1 MS4A2 MSMB MSR1 MT1E MT2A MUC1 MUC5AC MUC5B MYH11 MYL9 MZB1 NAPSA NCOR2 NKG7 NOS2 NOTCH3 NPPC NRGN NTS OMG OST4 PDGFRA PDPN PF4 PGC PI3 PKIB PLA2G2A PLD4 PPBP PRG4 PROX1 PSCA RAMP2 RARRES1 RARRES2 RGS13 RNASE1 RRAD RSPH1 RTKN2 S100A12 S100A2 S100A4 S100A8 S100A9 SCG2 SCGB1A1 SCGB3A1 SCGB3A2 SERPINB13 SERPINB4 SERPINE1 SFTA2 SFTPA1 SFTPA2 SFTPB SFTPC SFTPD SLC26A4 SLC6A14 SLPI SNTN SPARCL1 SPDEF SPMIP6 STAP1 TAGLN TFCP2L1 TFF3 THBS1 TM4SF1 TMEM190 TOP2A TP63 TP73 TPM2 TPPP3 TPSAB1 TPSB2 TPSD1 TSPAN19 TSPAN8 TUBB1 TYROBP VCAN VWF WFDC2

Column: 41467_2021_21884_MOESM4_ESM.xlsx-25-Supplementary_Data_25_Markers_of_cell_populations_clusters_identified_through_analysis_of_donor_and_NSCLC_samples
Caption: Supplementary Data 1
Genes (1020): A2M ABCA1 ABCA3 ABCC9 ABI3BP ABLIM1 ACAP1 ACAP2 ACKR1 ACSL5 ACTA2 ACTG2 ADAM28 ADAMTS1 ADAMTS4 ADAMTS9 ADD3 ADGRF5 ADGRG1 ADGRL2 ADGRL4 ADH1B ADIRF ADM AEBP1 AGER AGR2 AGR3 AIF1 AKAP12 AKAP9 ALOX5AP ANGPT1 ANGPT2 ANGPTL4 ANKRD11 ANKRD12 ANKRD66 ANTXR1 ANXA1 ANXA3 APOBEC3A APOBEC3G APOC1 APOD APOE APOL3 APOLD1 AQP4 ARGLU1 ARHGAP15 ARHGAP25 ARHGAP29 ARHGAP45 ARHGEF26 ARID4B ARID5B ARL4C ART4 ASPN ATF3 ATP1B2 ATRX AZGP1 BANK1 BASP1 BATF BBOF1 BCAS1 BCAT1 BCL11B BCL2L11 BGN BIN2 BIRC3 BOD1L1 BPIFB1 BRD9 BTG1 BTG2 BTN3A1 BTN3A2 BTNL9 C11orf96 C12orf75 C16orf89 C19orf33 C1QA C1QB C1QTNF7 C1R C1S C21orf58 C3 C4BPA C6 C7 CA4 CALB2 CALCRL CALD1 CAPS CAPSL CAV1 CAV2 CAVIN1 CAVIN2 CAVIN3 CCDC102B CCDC146 CCDC17 CCDC170 CCDC191 CCDC30 CCDC39 CCDC80 CCDC88A CCL17 CCL18 CCL2 CCL20 CCL21 CCL3 CCL4 CCL5 CCN1 CCN2 CCND1 CCND2 CCR7 CD14 CD1C CD2 CD24 CD247 CD27 CD300E CD34 CD3D CD3E CD3G CD48 CD52 CD55 CD6 CD69 CD7 CD74 CD79A CD83 CD8A CD93 CD96 CDH11 CDH5 CDHR3 CEACAM6 CENPM CEP126 CEP290 CETN2 CFAP126 CFAP144 CFAP157 CFAP210 CFAP263 CFAP276 CFAP43 CFAP44 CFAP45 CFAP53 CFAP54 CFAP57 CFAP58 CFAP69 CFAP70 CFAP90 CFAP91 CFAP95 CFD CFH CHD1 CHIT1 CHN1 CHRDL1 CHST9 CIBAR2 CIMAP3 CIMIP1 CIT CLDN1 CLDN18 CLDN5 CLEC10A CLEC14A CLEC2B CLEC2D CLEC5A CLIC5 CLU CLXN CMTM2 CNKSR3 CNOT6L COL14A1 COL18A1 COL1A1 COL1A2 COL3A1 COL4A1 COL4A2 COL5A1 COL5A2 COL6A1 COL6A2 COL6A3 COL8A1 CORO1A COTL1 COX4I2 COX7A1 COXFA4L2 COXFA4L3 CP CPA3 CPE CPLANE1 CREM CRIP2 CRISPLD2 CSF1 CSF3 CSF3R CSPP1 CSRP2 CST3 CST6 CST7 CSTA CTHRC1 CTLA4 CTNNAL1 CTSB CTSD CTSG CTSH CTSL CTSS CTSW CTSZ CX3CR1 CXCL1 CXCL12 CXCL13 CXCL14 CXCL2 CXCL3 CXCL6 CXCL8 CXCR4 CYB5A CYBB CYP1B1 CYP4B1 CYYR1 DAAM1 DCDC2B DCN DDIT4 DDR2 DEPP1 DERL3 DHCR24 DKK3 DMBT1 DMD DNAAF1 DNAH12 DNAH5 DNAI4 DNAI7 DNAJA1 DNAJB1 DNAJC2 DNMT1 DPT DRC1 DRC2 DRC3 DRC9 DSP DST DTHD1 DUSP1 DUSP2 DUSP4 DUSP6 DYDC2 DYNC2H1 DYNC2I1 DYNLRB2 DYNLT2B DZIP3 EBF1 ECE1 ECM2 ECRG4 ECSCR EDIL3 EDN1 EDNRA EDNRB EFCAB10 EFEMP1 EFHC1 EFNB2 EGFL6 EGFL7 EGR1 EGR3 EIF5B ELF1 ELK3 ELN EMB EMCN EMP1 EMP2 ENAM ENKUR ENPP2 EPAS1 EPCAM ERG ERICH3 ERRFI1 ETS1 F11R F2R FABP4 FABP6 FAM107A FAM13C FAM216B FAM3C FAM81B FANK1 FBLN1 FBLN2 FBLN5 FBN1 FBP1 FBXO32 FBXW7 FCER1A FCGR2B FCGR3A FCGR3B FCMR FCN1 FCN3 FCRL5 FCRL6 FGF7 FGFBP2 FGL2 FHAD1 FHL5 FILIP1L FKBP11 FKBP5 FLT1 FMO2 FN1 FNBP1 FNBP4 FOLR1 FOLR3 FOS FOSB FOXP1 FPR1 FRZB FSCN1 FSTL1 FTH1 FTL FXYD3 FYB1 FYN G0S2 GADD45A GADD45B GAS1 GATA2 GATA3 GBP1 GBP2 GBP4 GBP5 GCC2 GCSAML GDF15 GEM GFRA3 GIMAP4 GIMAP5 GIMAP7 GIMAP8 GJA1 GJA4 GJC1 GNG11 GNLY GOLGA8B GPC3 GPM6A GPNMB GPR183 GPR65 GPRC5A GPX3 GRAP2 GRK5 GRN GSTA1 GUCY1A2 GZMA GZMB GZMH GZMK H1-2 H4C3 HBB HBEGF HDC HERPUD1 HES1 HES4 HIGD1B HLA-A HLA-B HLA-DPA1 HLA-DPB1 HLA-DQA1 HLA-DQB1 HLA-DRA HLA-DRB1 HLA-DRB5 HLA-E HMGB2 HMGB3 HOATZ HOPX HPGD HPGDS HRCT1 HS3ST1 HSP90AA1 HSP90AB1 HSP90B1 HSPA1A HSPA1B HSPB1 HSPD1 HSPE1 HSPH1 HTRA3 HYAL2 ICAM1 ID2 ID3 IER2 IFI16 IFI27 IFI30 IFI6 IFIT3 IFITM1 IFITM2 IFITM3 IFT57 IGF1 IGFBP3 IGFBP4 IGFBP5 IGFBP6 IGFBP7 IGL IGLL1 IGLL5 IL18R1 IL1B IL1RN IL2RG IL32 IL33 IL33R IL7R INHBA INHBB INPP4B IQGAP2 IRAG1 IRF8 ISG15 ISG20 ISLR ITGA1 ITGA2 ITGA4 ITGA8 ITGBL1 ITM2A ITM2C ITSN1 JAM2 JCHAIN JMJD1C JMY JUN JUNB KCNE4 KCNJ3 KCNK3 KDM6B KDR KIAA0040 KIAA0408 KIF21A KIF9 KIT KLF2 KLF6 KLF9 KLHL23 KLRB1 KLRD1 KLRF1 KMT2A KMT2E KRT15 KRT17 KRT18 KRT19 KRT5 KRT7 KRT8 LAMA2 LAMA4 LAMB1 LAMB3 LAMP3 LAX1 LAYN LBH LBR LCK LCN2 LDB2 LDLRAD1 LEO1 LEPR LGALS1 LGALS3 LGI4 LHFPL6 LIF LIFR LIMCH1 LMO4 LMO7 LMOD1 LOC102724971 LPAR6 LPCAT1 LPIN1 LRRC32 LRRC46 LRRC8A LRRIQ1 LTB LTBP1 LTBP2 LTF LUC7L3 LUM LUZP1 LY9 LYVE1 LYZ MAF MAGI3 MAMDC2 MAP1B MARCO MCAM MCEMP1 MEF2C MFAP4 MGP MINDY2 MMP2 MMP7 MMP9 MMRN1 MNDA MNS1 MORN2 MORN5 MPHOSPH8 MS4A1 MS4A15 MS4A2 MS4A6A MS4A8 MSLN MSR1 MSRB3 MT1E MT1X MT2A MUC1 MUC15 MUC5B MX2 MXRA8 MYCT1 MYH10 MYH11 MYL9 MYLK MYO10 MZB1 NAPSA NASP NBL1 NBPF12 NCKAP5 NCOR2 NEK10 NEXN NFIB NFKBIA NFKBIZ NHERF2 NIBAN1 NID1 NKG7 NKTR NME5 NMT2 NNMT NOLC1 NOP56 NOP58 NOTCH3 NOTCH4 NPC2 NPDC1 NPNT NQO1 NR2F1 NR2F2 NR4A1 NR4A2 NR4A3 NRP2 NSRP1 NTHL1 NTM NTS NUAK1 NUCB2 NWD1 OCIAD2 ODF2L OLFML3 OLR1 OMG OPTN OSBPL8 OTULINL PABPC1 PAG1 PALLD PALMD PARP8 PAXX PBXIP1 PCDH17 PCOLCE PCSK7 PCYOX1 PDE4B PDE4D PDGFA PDGFRA PDGFRB PDLIM3 PEG10 PGC PHLDA1 PIERCE1 PIEZO2 PIGR PIK3IP1 PIK3R1 PIK3R3 PKIB PLA2G2A PLAAT4 PLAC8 PLAC9 PLAU PLAUR PLCE1 PLEK PLEKHH2 PLEKHO1 PLEKHS1 PLIN2 PLK2 PLPP1 PLSCR4 PLVAP PLXDC1 PMAIP1 PMP22 PNISR PNN PNRC1 PODXL POSTN POU2F2 PPFIBP1 PPIG PPP1R12A PPP1R12B PPP1R14A PPP1R42 PRDM1 PRELP PRF1 PRG4 PROX1 PRPF38B PRRC2C PRRG3 PRRX1 PRSS23 PSAP PSIP1 PTGDS PTGS2 PTN PTPN14 PTPN7 PTPRB PTPRC PTPRCAP PTPRF PXDN PYHIN1 RAB11FIP1 RAB30 RAI14 RALBP1 RAMP2 RAMP3 RARRES1 RARRES2 RASSF2 RBBP6 RBM25 RBPJ RCAN2 RCAN3 RDX REL RESF1 RETN RFX3 RGCC RGS1 RGS13 RGS16 RGS2 RGS5 RHEX RHOBTB3 RHOH RHOJ RIBC1 RIPOR2 RNASE1 RND1 RNF152 RNF19A ROPN1L RORA RP1 RPGR RPL10 RPL13A RPL17 RPL21 RPL36A RPL7 RPL9 RPS18 RPS2 RPS26 RPS27 RPS29 RRAD RSF1 RSPH1 RSPH4A RSPH9 RTF1 RTKN2 S100A10 S100A12 S100A2 S100A4 S100A6 S100A8 S100A9 S100B S100P S1PR1 SAA1 SAA2 SAMD3 SAMSN1 SAXO2 SCEL SCGB1A1 SCGB3A1 SCGB3A2 SCN7A SDC1 SDC2 SELENOP SELL SEMA3A SEMA3C SEMA3D SEMA5A SERPINB3 SERPINB9 SERPINE1 SERPINF1 SERPING1 SFN SFRP2 SFRP4 SFSWAP SFTA2 SFTPA1 SFTPA2 SFTPB SFTPC SFTPD SGIP1 SGK1 SH2D1A SH3KBP1 SKAP1 SLA SLAMF7 SLC18A2 SLC20A1 SLC24A1 SLC2A3 SLC34A2 SLC38A1 SLC39A8 SLC40A1 SLCO2A1 SLFN13 SLFN5 SLIT2 SLIT3 SLPI SMAP2 SMC3 SMCHD1 SMOC2 SNRK SNTN SOCS3 SOD2 SOD3 SOX4 SP100 SP110 SP140 SPA17 SPAG17 SPAG6 SPARC SPARCL1 SPECC1 SPEF2 SPEN SPINK1 SPMIP6 SPOCK2 SPON2 SPP1 SPRY1 SRGN SRRM2 SSR4 STK17A STK4 STMN1 SULF1 SUSD2 SYAP1 SYNE1 SYNE2 SYNPO2 SYT8 SYTL2 SYTL3 TACSTD2 TAGAP TAGLN TAMALIN TASL TBC1D4 TBX2 TCF21 TCF4 TCIM TEKT1 TENT5A TENT5C TERF2IP TESPA1 TFF3 TFPI THBS1 THBS2 THY1 TIMP1 TIMP3 TJP1 TM4SF1 TM4SF18 TMC5 TMEM100 TMEM123 TMEM154 TMEM156 TMEM190 TMEM212 TMSB10 TNFAIP3 TNFAIP8 TNFRSF1B TNFSF10 TNNC1 TNRC6B TOB1 TOB2 TPM1 TPM2 TPPP3 TPSAB1 TPSB2 TPSD1 TRAF3IP3 TRAT1 TSC22D3 TSHZ2 TSPAN1 TSPAN19 TTN TUBA1A TUBA4A TUT4 TXNIP TYROBP UACA UBXN11 USP16 UTP23 VASN VCAN VEGFA VEGFD VIM VMP1 VNN2 VSIG4 VWA5A VWF WDR54 WFDC2 XAF1 XBP1 XCL1 XCL2 YTHDC1 ZAP70 ZBBX ZBP1 ZC3H13 ZC3HAV1 ZEB1 ZFP36 ZFP36L1 ZFP36L2 ZMYND10 ZNF331 ZNF683

Column: 41467_2021_21884_MOESM4_ESM.xlsx-26-Supplementary_Data_26_Markers_of_the_epithelial_subset_of_cell_populations_clusters_identified_through_analysis_of_donor_and_NSCLC_samples
Caption: Supplementary Data 1
Genes (957): A2M ABCA1 ABCA8 ABCC3 ABCC9 ABI3BP ABLIM1 ACAP3 ACKR1 ACP5 ACSL5 ACTA2 ACTB ACTG2 ACTN1 ACVRL1 ADAMTS1 ADAMTS4 ADAMTS9 ADCY4 ADGRL2 ADGRL4 ADH1B ADIRF ADM AEBP1 AFAP1L1 AFDN AGER AGR2 AGR3 AIF1 AKAP12 AKR7A2 ALOX15 ALOX5 ALOX5AP ANGPT1 ANGPT2 ANGPTL4 ANKRD1 ANKRD11 ANKRD12 ANKRD29 ANKRD36C ANKRD66 ANOS1 ANTXR1 ANXA1 ANXA2 ANXA3 AOC3 APC APOC1 APOD APOE APOLD1 AQP4 ARHGAP18 ARHGAP29 ARHGEF26 ARID5B ARL4C ASAP1 ASPN ATF3 ATP1B2 ATP6AP1 ATRX AZGP1 BAG2 BAIAP2L1 BASP1 BAX BAZ1B BBOF1 BCAS1 BCAT1 BCHE BGN BICDL2 BIRC3 BMP5 BOD1L1 BPIFB1 BST2 BTG1 BTG2 BTN3A2 BTNL9 BUB3 C11orf96 C16orf89 C19orf33 C1QA C1QB C1QC C1QTNF7 C1R C1S C1orf122 C1orf35 C21orf58 C3 C4BPA C6 C7 CA4 CALB2 CALCRL CALD1 CALM1 CAMK1D CAMK2N1 CAPG CAPS CAPSL CAV1 CAV2 CAVIN1 CAVIN2 CAVIN3 CCDC102B CCDC146 CCDC17 CCDC170 CCDC30 CCDC39 CCDC80 CCDC88A CCL18 CCL2 CCL20 CCL5 CCN1 CCN2 CCND1 CD200 CD24 CD34 CD36 CD52 CD55 CD68 CD74 CD93 CDC20B CDH11 CDH5 CDHR3 CDKN1A CDKN1C CEACAM6 CENATAC CENPM CEP126 CEP290 CETN2 CFAP126 CFAP144 CFAP157 CFAP210 CFAP263 CFAP276 CFAP43 CFAP45 CFAP53 CFAP54 CFAP57 CFAP58 CFAP69 CFAP70 CFAP90 CFAP91 CFD CFH CHD6 CHN1 CHRDL1 CHST9 CIB1 CIBAR2 CIMAP1B CIMAP3 CIMIP1 CIT CLDN1 CLDN18 CLDN5 CLEC11A CLEC14A CLEC2B CLIC5 CLU CNKSR3 COL14A1 COL15A1 COL18A1 COL1A1 COL1A2 COL3A1 COL4A1 COL4A2 COL4A3 COL5A1 COL5A2 COL6A1 COL6A2 COL6A3 COL8A1 COLEC12 COMP COX4I2 COX7A1 COXFA4L2 COXFA4L3 CP CPA3 CPE CPLANE1 CRIP2 CRISPLD2 CSF3 CSPP1 CSRP2 CST6 CTHRC1 CTNNAL1 CTSB CTSD CTSH CTSS CTSZ CXCL1 CXCL12 CXCL14 CXCL2 CXCL3 CXCL6 CXCL8 CXCR4 CYB5A CYBA CYBB CYP1B1 CYP4B1 CYYR1 DAAM1 DAB2 DCDC2B DCN DCUN1D5 DDIT4 DDR2 DEPP1 DKK3 DMBT1 DMD DNAAF1 DNAAF11 DNAH12 DNAH5 DNAI4 DNASE1L3 DPT DPYSL2 DRC1 DRC2 DRC3 DRC9 DSE DSP DST DTHD1 DUSP1 DUSP4 DUSP6 DYDC2 DYNC2H1 DYNC2I1 DYNLL1 DYNLL2 DYNLRB2 DYNLT1 DYNLT2B EBF1 ECM2 ECRG4 ECSCR EDIL3 EDN1 EDNRA EDNRB EEA1 EFCAB10 EFEMP1 EFHC1 EFNB2 EGFL6 EGFL7 EGR1 EIF2AK2 EIF4A3 EIF5B ELK3 ELN EMCN EMP1 EMP2 ENG ENKUR ENPP2 ENTPD1 EPAS1 EPB41L2 ERICH3 ERRFI1 ESAM ETS1 EVC2 F11R F2R FABP4 FABP5 FABP6 FAM107A FAM13C FAM216B FAM3C FAM81B FANK1 FAS FBLIM1 FBLN1 FBLN2 FBLN5 FBN1 FBP1 FBXO32 FCER1G FCGR3A FCN3 FGF14 FGF7 FHAD1 FHL1 FHL5 FILIP1L FKBP5 FLNA FLT1 FMO2 FN1 FOS FOSB FRZB FSTL1 FTH1 FTL FXYD6 G0S2 GADD45A GADD45B GAS1 GATA2 GBP1 GBP2 GBP4 GDF15 GEM GFRA3 GGT5 GGTLC1 GIMAP4 GIMAP7 GIMAP8 GJA1 GJA4 GJC1 GLIPR2 GMFG GNAI2 GNG11 GPC3 GPM6A GPNMB GPRC5A GPX3 GRB10 GRK5 GRN GSN GSTA1 GUCY1A2 H1-10 H1-2 H4C3 HAS1 HAS2 HBA2 HBB HBEGF HEG1 HELZ2 HES1 HGF HIGD1B HILPDA HLA-A HLA-B HLA-C HLA-DMB HLA-DPA1 HLA-DPB1 HLA-DQA1 HLA-DRA HLA-DRB1 HLA-DRB5 HLA-E HLA-F HMGA1 HMGB3 HMOX1 HOATZ HP HPGD HSP90AA1 HSPA1A HSPB1 HSPG2 HSPH1 HTRA3 HYAL2 ICAM1 ICAM2 ID2 ID3 IER2 IER3 IFI16 IFI27 IFI30 IFI44L IFI6 IFIT3 IFITM1 IFITM3 IFT57 IGF1 IGFBP3 IGFBP4 IGFBP5 IGFBP6 IGFBP7 IK IL1B IL32 IL33 IL6 INHBA INHBB INPP4B INSR INTS3 IRAG1 ISG15 ISLR ITGA1 ITGA2 ITGA5 ITGA6 ITGA8 ITGAV ITGAX ITGB1 ITGB6 ITGB8 ITGBL1 ITIH5 ITLN1 ITLN2 ITM2A ITSN1 JAM2 JCAD JCHAIN JMJD1C JPT1 JUN JUNB KAT8 KCNE4 KCNJ3 KCNJ8 KCNK3 KCTD12 KDR KIAA0040 KIF21A KIF9 KLF2 KLF4 KLF6 KLHL23 KRT10 KRT15 KRT17 KRT19 KRT5 KRT7 LAMA2 LAMA4 LAMB1 LAMB3 LAMC2 LAP3 LAPTM5 LBH LCN2 LCP1 LDB2 LDB3 LDLRAD1 LEPR LGALS1 LGI4 LHFPL6 LIFR LIMCH1 LMO7 LMOD1 LPCAT1 LPP LRP1 LRRC32 LRRC46 LRRC8A LRRIQ1 LSAMP LST1 LTBP1 LTBP2 LTF LUC7L3 LUM LUZP1 LYST LYZ MACF1 MAF MAGI3 MAMDC2 MAN2B2 MAP1B MAP4 MARCKS MARCO MCAM MCEMP1 MDN1 MEIS1 MFAP4 MGP MGRN1 MME MMP2 MMP7 MNDA MNS1 MORN2 MORN5 MOXD1 MRPS31 MS4A15 MS4A7 MS4A8 MSLN MSR1 MSRB3 MT1A MT1E MT1G MT1M MT1X MT2A MUC1 MUC5B MXRA8 MYH10 MYH11 MYL9 MYLK MYO10 NABP1 NAPSA NAV2 NBL1 NCF2 NCKAP5 NDRG1 NDUFAF4 NEXN NFIB NFKBIA NHERF2 NHS NIBAN1 NID1 NME5 NNMT NOTCH3 NOTCH4 NPC2 NQO1 NR2F1 NR2F2 NR4A1 NRP1 NSD1 NSD2 NSRP1 NTHL1 NTM NUAK1 NUCB2 NUCKS1 NWD1 ODF2L OLFML3 OLR1 OMG OPTN OTULINL PABPC1 PABPC3 PAEP PAGE2 PALLD PALM3 PALMD PAPPA PAPSS2 PCDH17 PCOLCE PCSK7 PCYOX1 PDGFA PDGFRA PDGFRB PDIA4 PDK4 PDLIM3 PDLIM5 PECAM1 PEG10 PFDN4 PGC PGGHG PHACTR2 PHLDA1 PIERCE1 PIEZO2 PIGR PIK3R3 PKHD1L1 PLA2G2A PLAAT4 PLAC8 PLAC9 PLAT PLAU PLAUR PLEKHH2 PLEKHS1 PLIN2 PLK2 PLPP3 PLVAP PLXDC1 PLXDC2 PLXND1 PMAIP1 PMEPA1 PMP22 PNISR PODXL POSTN PPFIBP1 PPP1R12A PPP1R12B PPP1R14A PPP1R42 PPT1 PPT2 PRDM1 PRELP PREX2 PRG4 PROCR PRRC2C PRRG3 PRRX1 PRSS23 PSENEN PSMA7 PTGDS PTGIS PTGS2 PTMA PTN PTPRB PTPRC PTPRF PXDC1 PXDN RAB11FIP1 RAB31 RAC2 RAD50 RAET1E RALBP1 RAMP2 RAMP3 RARRES1 RARRES2 RBM25 RBMS3 RBP4 RBP7 RCAN1 RCAN2 RDX RESF1 REV3L RFX3 RGCC RGS1 RGS16 RGS2 RGS5 RHOB RHOBTB3 RHOJ RIBC1 RNASE1 RND1 RNF149 RNF152 ROBO4 ROCK1 ROPN1L RP1 RPL10 RPL21 RPL37 RPS18 RPS19 RPS21 RPS27 RRAD RRAGC RSPH1 RSPH4A RSPH9 RTKN2 RUNX1T1 S100A10 S100A2 S100A4 S100A6 S100A8 S100A9 S100P S1PR1 SAA1 SAMHD1 SAMSN1 SASH1 SAXO2 SCEL SCGB1A1 SCGB3A1 SCGB3A2 SCN7A SDC1 SDC2 SEC14L1 SELE SEMA3A SEMA3B SEMA3C SEMA5A SERPINA1 SERPINB3 SERPINE1 SERPINF1 SERPING1 SETBP1 SEZ6L2 SFN SFRP2 SFRP4 SFTPA1 SFTPA2 SFTPB SFTPD SGIP1 SH3BP5 SHANK3 SIK1 SLC11A1 SLC16A3 SLC1A1 SLC25A25 SLC26A2 SLC2A3 SLC34A2 SLC39A8 SLCO2A1 SLIT2 SLIT3 SLPI SMC6 SMOC2 SNRK SNTN SOCS3 SOD2 SOD3 SOX4 SP100 SP110 SPA17 SPACA9 SPAG17 SPAG6 SPAG8 SPARC SPARCL1 SPEF2 SPEN SPINK1 SPMIP6 SPOCK2 SPP1 SPRR1B SPRY1 SPRYD7 SPTBN1 SRGN SRRM2 STC1 STEAP4 STMN1 STOM SULF1 SUSD2 SYNE1 SYNE2 SYNPO2 SYT8 TACC1 TACSTD2 TAGLN TAMALIN TAPBP TBX2 TCEAL3 TCF21 TCF4 TCIM TEKT1 TFF3 TFPI TFPI2 TGFB1I1 TGFBI TGFBR3 TGM2 THBD THBS1 THBS2 THY1 TIMP1 TIMP2 TIMP3 TLN1 TM4SF1 TM4SF18 TMC5 TMEM100 TMEM123 TMEM190 TMOD3 TMSB10 TMX4 TNC TNFAIP2 TNFAIP3 TNFSF10 TNFSF13B TNNC1 TPM1 TPM2 TPM3 TPM4 TPPP3 TPRG1L TPSAB1 TSC22D3 TSPAN1 TSPAN13 TSPAN19 TTC1 TTN TUBA1A TUBB2A TUBB4B TUBB6 TUT4 TXNIP TYROBP UACA UPF3B UPK3B VAMP5 VASN VCAM1 VCAN VEGFA VEGFD VIM VMO1 VMP1 VPS13D VSIG4 VSIR VWF WARS1 WDR54 WFDC2 WFDC3 WFS1 WSB1 WWC2 XAF1 YWHAH ZBBX ZC2HC1A ZCCHC24 ZEB1 ZEB2 ZFP36 ZFP36L1 ZFP36L2 ZMYND10 ZNF608

Column: 41467_2021_21884_MOESM4_ESM.xlsx-27-Unnamed_1
Caption: Supplementary Data 1
Genes (38): ACTG1 APOD AQP3 B2M C16orf89 CLU CTSD CTSH DUSP1 EGR1 EMP2 ENO1 FOS GDF15 HSP90AA1 HSP90AB1 HSP90B1 HSPB1 IFI27 IFI6 JUN LUC7L3 MSLN MYO10 NUCKS1 OTULINL PABPC1 PPDPF PSAP PTPRF RRBP1 SOX4 SRRM2 SUSD2 TAPBP TMSB10 TMSB4X ZFP36L1

Column: 41467_2021_21884_MOESM4_ESM.xlsx-27-Unnamed_7
Caption: Supplementary Data 1
Genes (37): ABCA3 ADIRF AZGP1 C4BPA CXCL2 CYB5A DBI DHCR24 EEF1A1 FABP5 FTH1 FTL ICAM1 LAMP3 LDLR LRRK2 NBEAL1 NFKBIA NR4A1 PGC S100A6 SCD SCGB1A1 SCGB3A1 SCGB3A2 SELENBP1 SELENOP SFTPA1 SFTPA2 SFTPB SFTPC SFTPD SLPI TPT1 UBB ZFP36 ZNF90
